Paper: PMC8638543
Gene lists read by software from the paper's tables and supplementary files (Rummagene). Names were converted to human gene symbols, whatever the organism studied; row order is not kept.

Column: 12916_2021_2169_MOESM1_ESM.docx-3-Gene_name
Caption: Cohort characteristics and summaries of the phenotypic data are presented in Additional file **1**  Additional file 1: Figures 1-3, Tables 1-8. Fig 1. Manhattan plots that illustrate the results from genome-wide association analyses for hearing difficulty, hearing aid use, speech-in-noise and tinnitus. Fig 2. Quantile-quantile plots for the results from genome wide association analyses on hearing difficulty, hearing aid use, speech-in-noise and tinnitus. Fig 3. Comparison of results from the current study and the recent GWAS for hearing difficulty. Table 1. Characteristics of UK Biobank participants that were included in GWAS for hearing-related traits. Table 2. Results from the LDSC analyses on hearing loss-related trait GWAS in the UK Biobank. Table 3. Brief description of the literature for genes within genetic loci that were associated with hearing-related traits in the UK Biobank. Table 4. Non-synonymous coding variants that were linked to genetic loci associated with hearing-related traits in the UK Biobank. Table 5. Expression quantitative trait loci (eQTLs) that were found to be linked to genetic loci associated with hearing related traits in the UK Biobank. Table 6. Summary of expression patterns of candidate proteins in other mammals. Table 7. Characteristics of tissue donors. Table 8. Antibodies used for immunohistochemical staining
Genes (19): ARHGEF28, BAIAP2L2, CCR9, CLDN7, CLRN2, CRIP3, EYA4, FSCN2, HLA-DQB1, KLHDC7B, LMO7, MAST2, MMAB, SLC16A8, SYNJ2, TMEM213, TRIOBP, TYR, UBE3B

Column: 12916_2021_2169_MOESM1_ESM.docx-7-Antibody
Genes (9): EYA4, GRM5, LMO7, LMX1A, NOX4, PTK2, SYNJ2, TRIOBP, UBE3B

Column: 12916_2021_2169_MOESM2_ESM.xlsx-Hearing_Difficulty-GENES_IN_CLUMP
Caption: at least one hearing-related phenotype (P < 5 × 10−8): 35 with hearing difficulty, **2**  Additional file 2: Excel sheets with the lead SNPs that were associated with hearing difficulty, hearing aid use, speech-in-noise and tinnitus. Columns: CHR = chromosome, SNP = variant ids, either as rsID or in the format CHR_POSITION_ALLELE1_ALLELE2, BP = chromosomal position in basepairs (Genome Reference Consortium Human Build 37, GRCh37), P = P-value for association tests, P.GC_adjusted = P-values after adjusting for genomic inflation (this was only performed for tinnitus), SIGNIFICANT_ASSOCIATION = denotes whether a genome-wide association could be observed after adjusting for the family-wise error rate with Bonferroni-correction (P < 5*10-8), SNPS_IN_CLUMP (N) = the number of associated SNPs that were in linkage disequilibrium with the lead SNPs, CLUMP_COORDS = coordinates for the first and last associated SNPs that were clumped with the lead SNP, CLUMP_SIZE (bp) = the size of the clumped region in basepairs, GENES_IN_CLUMP = genes that were located within each clumped region
Genes (30): ABLIM3, ARHGEF28, ARID5B, ASTN2, BAIAP2L2, CCDC68, CDH23, CHMP4C, CLRN2, CTBP2, DENND1A, ESPN, EXOC6, EYA4, FBXL13, FKBP1A, FTO, GJB2, GRB10, GRM5, ILDR1, KCNB2, LMO7, NID2, SPDL1, SPTBN1, TMEM213, TMPRSS9, TRIOBP, TUB

Column: 12916_2021_2169_MOESM2_ESM.xlsx-Hearing_Aid-GENES_IN_CLUMP
Genes (42): ADAMTS17, ARHGEF28, ASTN2, ATF7IP2, CDH6, CDK5RAP2, CEACAM16, CHMP1A, COCH, DDX47, DIP2C, DNAI1, EIF4B, ETV1, EXOC6, EYA4, FER, FOXN3, GSG1L, HAS1, JAKMIP1, KCNAB2, LYRM1, MACROD1, MPPED2, NBPF3, NID2, NRP1, NTRK3, PARVB, PCDHB12, PLCB1, PLEKHG1, RBFOX1, RCBTB1, SNPH, STAT5B, TMPRSS3, TNR, TSR3, USP45, ZMYM2

Column: 12916_2021_2169_MOESM2_ESM.xlsx-Tinnitus-GENES_IN_CLUMP
Genes (27): ABTB3, ADAM9, ADGRV1, BRD3, CACNA1B, CCR9, CDH13, CNNM2, DNAJB11, EIF2AK4, KBTBD2, LAMA3, LY86, NETO1, NOL4, OR9Q1, PHACTR1, PRTG, PTCHD4, RPS6KA5, SDK1, SFMBT2, SIM2, SRC, TASOR, TNFRSF21, WDR72

Column: 12916_2021_2169_MOESM2_ESM.xlsx-Speech_in_noise-GENES_IN_CLUMP
Genes (5): GRID1, GTF2H5, PREX2, PTPRD, RAP1GAP2

Column: 12916_2021_Article_2169.nxml--Candidate_gene
Caption: for all ten selected proteins. The results from immunohistochemical staining are summarized in Table **2**  Summary of human cochlear expression of proteins linked to hearing-related traits in the UK BiobankProteinEYA4LMX1APTK2/FAKUBE3BMMP2SYNJ2GRM5TRIOBPLMO7NOX4
Genes (11): EYA4, GRM5, LMO7, LMX1A, MMAB, MMP2, NOX4, SYNJ2, TRIOBP, TYR, UBE3B

Column: 12916_2021_Article_2169.nxml--Unnamed_0
Genes (9): EYA4, GRM5, LMO7, LMX1A, MMP2, NOX4, SYNJ2, TRIOBP, UBE3B
